Paper: PMC8904555
Source: Rummagene, which extracts columns of genes from supplementary tables. Genes are given as human symbols even where the study used another organism, and not in the table's order.

Column: 41598_2022_Article_7874.nxml--Gene; 41598_2022_Article_7874.nxml--Variant_name
Caption: regulation on expression are influenced by one or more variants by applying a regression-based method2**4**  Overview of mutations detected in the scRNA-seq and bulk RNA-seqDAXXMRPL34MT-CO1MT-ND4MT-ND5MT-CYB
Genes (6): DAXX MRPL34 MT-CO1 MT-CYB MT-ND4 MT-ND5
